Paper: PMC10703905
Source: Rummagene, which extracts columns of genes from supplementary tables. Genes are given as human symbols even where the study used another organism, and not in the table's order.

Column: 41598_2023_Article_48848.nxml--Gene_name
Caption: than one of the outcomes. These genes included PDCD6-AHRR, AHRR, EXOC3 and SLC9A3-AS1 (Table **5**)  Name, location, and annotation/function of genes identified in top 100 for at least two outcomesC1orf38CELA3BCLDND1CSMD1MVPRPL11ST14PDCD6-AHRR, AHRR, EXOC3, SLC9A3-AS1, ALPI, and STXBP3
Genes (7): CELA3B, CLDND1, CSMD1, MVP, RPL11, ST14, THEMIS2
